Paper: PMC5097137
Gene lists read by software from the paper's tables and supplementary files (Rummagene). Names were converted to human gene symbols, whatever the organism studied; row order is not kept.

Column: ncomms13364-s13.xlsx-Differential_gene_expression-Supplementary_Data_12_Raw_values_of_qPCR_data
Caption: Supplementary Data 12Raw values of qPCR data
Genes (16): BMP2, ENO3, EPHX1, FBP2, FGF10, HOXA13, HOXD13, ITGB1, MYADML2, MYBPC2, SFRP2, SPOCK3, TGFB1, TNC, TNNC2, WNT6

Column: ncomms13364-s8.xlsx-Comparison_Voss2015-HCG
Caption: Supplementary Data 7Comparison between 51 up or downregulated genes in lungfish and axolotl regenerating appendages
Genes (50): ACTA2, ACTC1, ACTN2, ACTN3, ATP2A1, CASQ1, CCNB1, CDC20, CKM, CLDN10, COL12A1, COL5A1, DES, EMILIN1, FGF1, FGF10, FGF16, FN1, HOXA13, HOXD13, ITGA11, ITGA8, ITGB5, JARID2, MCM2, MMP13, MMP8, MMP9, MYBPC2, MYL2, MYOZ1, PCNA, PLK1, RYR1, SALL1, SALL4, SLN, SMPX, SOX2, TBX5, TGFB1, TGFB2, TIMP1, TNNC1, TNNT3, TPM1, TTN, WNT5A, WNT5B, ZIC2
